Paper: PMC5998384
Source: Rummagene, which extracts columns of genes from supplementary tables. Genes are given as human symbols even where the study used another organism, and not in the table's order.

Column: mmc6.xlsx-Table_S6-ADDITIONAL
Caption: spindle binding proteins (Sauer et al., 2005) had a significantly lower stability (Figure S6C; **Table S6**)  Table S6. Disordered Proteins, Modifications, Stabilized Set, and Spindle Proteins, Related to Figure 6
Genes (158): BBX, ACTR8, SPDL1, GTF3C3, QSER1, SETDB1, FAM50A, NCOR2, MKRN2, ORC5, SMARCC2, MLLT3, GTPBP4, AQR, NUMA1, NUB1, TMA16, PEX5, GABPB1, MAPKAPK3, FNDC3B, CBX8, UHRF1, GNL3, PAF1, UTP25, EEFSEC, QRICH1, GTF2I, DCAF16, CUEDC2, PARN, CHD3, LUC7L2, PUM3, PES1, IFI16, IWS1, TNS3, ARHGAP21, LRCH3, KIF4A, PUS1, FTSJ3, SETD2, AKAP17A, BCOR, KPNA2, EXOSC10, HSF1, VIRMA, BCAR3, RFC1, CDK11B, BRAT1, RBM26, SCML2, NSUN2, OSBPL10, PPP2CB, RBMXL1, TERF2IP, CLP1, HNRNPU, NFATC2IP, SMARCA2, DAXX, PPIG, LRRC42, HOOK1, CHD4, EP400, HNRNPUL1, CWC22, SCAF4, NCOR1, UTP20, NUCLEOLIN, OBI1, SMARCA4, AK6, ZNF281, CDC73, CACTIN, BOP1, MEPCE, NAT10, ZNF609, PHC3, POLR1F, POLE, UBR5, PARP1, AFF4, SMARCA5, RBM19, NACC1, MATR3, NAV1, LIG3, HNRNPLL, HELLS, HNRNPL, AFF1, NKRF, GNL3L, YY1, XRCC1, SUMO1, NCBP3, SUGP2, ECT2, TSR1, ANP32B, CTR9, SMARCD1, FKBP5, GTF3C1, ZNF326, TOP1, MASTL, GABPA, ADNP, ATRX, PRPF3, RRP8, BRD4, NXF1, CHD1L, ZMYM4, ZBTB33, PALS1, CHD8, PARP2, RIF1, MLH1, MAPRE2, RBM25, ZC3H11A, ARID2, COIL, DSCC1, IRF2BP1, HTATSF1, NDUFA5, CXXC1, SETD7, SUZ12, ANLN, RSF1, ACBD5, RPS6KA4, CBFB, RRP12, FRYL, RTF2, RANBP2, PHF6

Column: mmc6.xlsx-Table_S6-Unnamed_13
Genes (515): MPHOSPH10, NCAPH, XRN2, KPNA6, SRP68, HSPD1, LEMD2, CLTC, VIM, MGST3, NOP56, RNPS1, MAP7, OSBPL8, ASNS, TSLIG3A, NOL6, NUP85, ZNF638, UBA1, DSP, PRPF3, PCM1, PTCD3, AP1B1, JUP, DECR2, LMNB2, NAP1L1, EEF2, EMD, DDX21, ACOT9, TCERG1, SLX9, FLNA, P4HB, EML2, DHX33, TMEM43, CEP250, NIFK, LMNA, PCBP2, IMPDH2, PKM, IMMT, LRPPRC, UQCRC2, NUP35, NUP98, UTP14A, FLOT1, DDX5, GOLGA2, SEH1L, DDX56, CAV1, RFC4, PPP1R10, GCN1, ACAT1, NKRF, CDK1, CHMP4B, KPNA1, KNSTRN, ARPC1B, KIF5B, KIF1B, SRPRB, EIF4A3, HMMR, KPNB1, EIF3E, KIFC1, HNRNPF, SQSTM1, KIFC3, CENPI, COIL, TNPO2, FBL, NPM1, RB1CC1, RANBP2, PRPF4, UTP15, AAAS, HSP90AB1, TUBB6, BUD31, PABPC1, HSPH1, YWHAQ, OPA1, HNRNPL, DKC1, BLM, TUBB, CDC27, RPL7, SURF4, CDK5RAP3, HSPA9, NOC2L, NSL1, THOC2, TUBGCP4, TOP2B, RRP1B, NUMA1, RFC1, PIEZO1, FRYL, WDR3, PRC1, RAD18, CENPF, SHCBP1, NUP205, XPO1, ANLN, LMO7, UTP18, ANXA2, PHB2, PPAN, NOL11, ESF1, GNL2, CEP131, VDAC1, RCL1, SPTBN1, TFRC, GAPDH, ACADM, CCT7, ABCD3, UTP4, JAK1, KIF22, PELP1, RCN1, RSL1D1, HACL1, KIF2C, CCT8, EBNA1BP2, ALDH18A1, SON, MTCH2, DDX20, SLC25A13, NUSAP1, SRPK1, BMS1, CDYL, FASTKD4, ABCF2, PHGDH, FEN1, XRCC6, YME1L1, ITPR1, MSN, KTN1, MYH9, CSE1L, LONP1, SMARCA5, TUBGCP5, AHSG, ATM, RALY, CCT6A, TOP2A, MACROH2A1, MATR3, VTN, LACTB, AKAP8L, PSMD2, DDX51, PSMD3, HDAC2, MSH2, COPG2, EPPK1, ATP6V0A1, IPO4, KIF18B, TUBG1, SUPV3L1, RUVBL1, GNL3L, HNRNPA2B1, MTREX, GLUD1, LMNB1, SNRNP70, NUP160, HNRNPC, UFL1, NSF, PGAM5, ATP1A1, SMC2, TOMM40, PRPF6, TRAM1, DLGAP5, ZW10, RRP9, WDR18, TRAP1, NUP37, SLC16A3, SSRP1, SACK1D, MORC2, MAD2L1, GTPBP4, PRPF19, SLC3A2, RFC2, CLIP1, PPP1CC, MISP, NCAPD2, TCP1, CCN1, NUCLEOLIN, DHCR7, RPL5, UTP20, IMPDH1, U2AF2, GNL3, MTPAP, DDX54, SDCBP, SLC25A6, DARS1, IPO8, PDHB, ZNF622, ACSL4, DDX17, ZC3H11A, HNRNPH1, TUBGCP2, RANGAP1, BUB1, THRAP3, BOP1, DNAJA3, ASPM, EXOSC9, RPL13A, BUB1B, RBMXL1, CCT4, BTAF1, TRIM26, DSG2, RAB1B, DNAJB6, PLEC, PPP2R1A, DDX18, CDC16, NUP155, PSMD1, INCENP, EIF2B4, LRRC59, SPDL1, SFXN1, CEBPZ, DHX15, KIF11, RFC3, HNRNPU, CLPX, SPAG5, NUP54, PARP1, SMC3, TAP1, G3BP1, MTOR, KIF15, PRRC2C, UTP3, COX4I1, RPSA, NDUFA13, OAS3, ECI2, RPL6, RBM14, DNAAF5, TEX10, ATAD1, SNRNP200, RFC5, ERLIN2, ATP5PO, CLPTM1L, NOP58, MYO1C, NUP210, POR, TUBGCP3, STT3A, EXOSC10, BAG2, TAP2, USP36, SSR3, ARHGEF2, HSP90AA1, RPF2, EIF2B5, PWP1, SF3B3, A2M, EML4, FSCN1, IARS1, RRP8, ACIN1, ZFR, IPO7, KATNB1, SEC13, RPN1, MACF1, XPO5, PCNT, DDB1, USP14, NCAPG, CUL4A, RACGAP1, CKAP2, DNAJB1, PRKDC, POLRMT, TNPO1, GSN, CCDC86, HSPA8, KNTC1, TUBB3, MAP4, SNRPB, SAFB, LARS1, AURKA, MKI67, MAP7D3, WDR36, PC, RTCB, GANAB, HNRNPM, GEMIN4, KIF20A, WDR62, ADAR, SLC25A5, DNM1, NONO, LAS1L, RPLP0, HSP90B1, USO1, NUP43, PXDN, FTSJ3, NAP1L4, PUM3, DDX24, NDC80, PDIA3, DDX28, ATP5F1A, RPL3, APOBEC3B, AIFM1, HEATR1, CKAP5, GLG1, RCN2, ATP5F1B, NVL, NOC3L, CCT2, NDUFS3, EPRS1, RAB5C, RPS3, HMGA1, CANX, NUP133, NOC4L, ACO2, SSR1, URB1, THOC6, MTARC2, SPC25, RRS1, ITPR3, USP7, DHX9, PA2G4, ANAPC7, TMEM33, HSPB1, KIF4A, RPL18, WDR43, ZWILCH, MDN1, GPD2, NUP107, TUFM, HNRNPR, SRP72, CPT1A, SPTAN1, VDAC2, POP1, MYL12A, IPO5, EFTUD2, GYS1, KIF2A, MOV10, KPNA2, CS, DNAJA1, NCAPD3, CCT3, RHOT2, CHCHD3, SMC4, DDX27, PSMD6, RPS12, ARCN1, PKP2, DDX3X, NUP93, NOP2, RRP15, AURKB, SART1, AIMP1, KIF14, RARS1, PLK1, RPL9, PRPF40A, SUPT16H, TOP1, PNO1, TMPO, NUP88, ACTB, CIT, AP2A1, RPL12, XPOT, SMC1A, CSNK1A1, RPS9, PCBP1, BAZ1B, TARS1, MYO19, HERC5, PPP2R5D, CKAP4, BYSL, PABPC4, BUB3, FAM120A, URB2, OPTN, TUBA1C, RAB34, SRP14, PES1, NUP153, NAT10, H2BC21, TCOF1, SNU13, LIMA1, HADHA, MCM5, DDX1, CCDC127, H1-4, HSPA5, ACTN1, BRIX1, AFG3L2, ACADVL, UBR5
